Paper: PMC11341442
Gene lists read by software from the paper's tables and supplementary files (Rummagene). Names were converted to human gene symbols, whatever the organism studied; row order is not kept.

Column: fphar-15-1396001.nxml-TABLE_1-Sample_number_1
Genes (7): RPS13, RPS15, RPS16, RPS17, RPS18, RPS19, RPS20
